Paper: PMC9005351
Gene lists read by software from the paper's tables and supplementary files (Rummagene). Names were converted to human gene symbols, whatever the organism studied; row order is not kept.

Column: 41588_2022_1043_MOESM4_ESM.xlsx-SupplementaryTable6-Unnamed_4
Caption: We generated haplotype-resolved assemblies of 14 individuals including 3 mother–father–child trios (Fig. **2**)  Supplementary Tables 6 and 9
Genes (6): HLA-A HLA-B HLA-C HLA-DQA1 HLA-DQB1 HLA-DRB1
